Source: Rummagene, which extracts columns of genes from supplementary tables. Genes are given as human symbols even where the study used another organism, and not in the table's order.

Genes (30): ACHE, ADORA2A, ADRA1A, ADRA2A, ADRB1, ADRB2, AR, CHRM1, CHRM2, CHRM3, CNR1, CNR2, DRD1, DRD2, EDNRA, HRH1, HTR1A, HTR1B, HTR2A, HTR2B, KCNH2, LCK, MAOA, NPY1R, NR3C1, OPRD1, OPRM1, SLC6A2, SLC6A3, SLC6A4
Column: Table_3.DOCX-0-Gene; Table_2.DOCX-0-Gene; Table_4.DOCX-0-Gene; Table_1.DOCX-0-Gene
Caption: Supplementary Tables **S3**  Click here for additional data file

Paper: PMC6192375
